Paper: PMC9611027
Source: Rummagene, which extracts columns of genes from supplementary tables. Genes are given as human symbols even where the study used another organism, and not in the table's order.

Column: nutrients-14-04384.nxml--Gene
Caption: the control with Universal SYBR green supermix (Bio-rad Laboratories, Inc., 17251-24, Hercules, CA, USA). **Table 1**  List of primers for mRNAClaudin-3MFN1FIS1PGC-1αTFAMP62LC3BPINK1SOD1NF-kBβ-actin
Genes (7): FIS1 MAP1LC3B MFN1 NFKB1 PINK1 SOD1 TFAM
